Paper: PMC13630987
Source: Rummagene, which extracts columns of genes from supplementary tables. Genes are given as human symbols even where the study used another organism, and not in the table's order.

Column: Data_Sheet_1.pdf-18-Unnamed_0
Genes (5): H1-1, ITPRIP, ITPRIPL1, ITPRIPL2, SERPINA1
